Paper: PMC7785565
Gene lists read by software from the paper's tables and supplementary files (Rummagene). Names were converted to human gene symbols, whatever the organism studied; row order is not kept.

Column: v1.xml-Table_2-Unnamed_1
Genes (5): DAB1, LMF1, NECAP1, SCT, SRSF3
